Paper: PMC13547330
Source: Rummagene, which extracts columns of genes from supplementary tables. Genes are given as human symbols even where the study used another organism, and not in the table's order.

Column: 41538_2026_919_MOESM1_ESM.pdf-334-Mediator
Genes (20): ADAMTS8, ASGR1, BST2, CCL16, CCL3, CD99L2, CHI3L1, DDC, FGF21, FSTL3, GPR37, GRPEL1, IGFBP4, LY6D, POLR2F, RELT, SELENOP, STC1, TNFRSF10B, TNFRSF6B

Column: 41538_2026_919_MOESM1_ESM.pdf-335-Mediator
Genes (20): ADM, B2M, CCL3, CD302, CDHR2, CFB, CNTN1, CNTN5, FABP2, FABP4, IGFBP1, INHBC, LEP, OXT, RLN2, SPON2, TFF1, TFF2, TNFRSF10A, VSIG2

Column: 41538_2026_919_MOESM1_ESM.pdf-336-Mediator
Genes (20): CDHR5, CES1, CKB, CNTN4, CTSZ, EPHA1, FABP2, GUCA2A, IGFBP2, IGSF9, MET, MMP12, PLAU, PPY, RBP2, SLC39A5, SPINK4, SSC4D, SUSD2, XPNPEP2
